Paper: PMC5088591 (part 3 of 4)
Source: Rummagene, which extracts columns of genes from supplementary tables. Genes are given as human symbols even where the study used another organism, and not in the table's order.

Column: supp_gr.210005.116_Supplemental_Table_S1.xlsx-0_vs_60_min_TNFa_upregulated-Symbol
Caption: Supplemental Material
Genes (1048): SDCBP, COTL1, PLPP1, ADCY8, ETS1, SELE, EFR3B, HDIP1, SH2D4B, SLIT2, ADGRG1, MSX1, ZHX2, TMOD1, RBFOX1, ANKLE2, CLDN11, SMOC1, CSF2RB, ZNF267, EXTL2, SPRY4, STK31, SHF, DENND3, NAMPT, ARPC5, COX4I1, CNOT9, TFEC, SEC14L2, SLC25A32, ARID4B, DCUN1D3, PABPC1, ABCA13, MCMBP, APOL1, COL4A2, PDCD1LG2, PFDN1, HCN1, FLI1, PNPLA1, MOB3C, SYT16, ESM1, FGF5, MTMR14, ISG20, MSL3, LRP12, ENO1, MAN2B1, INF2, PKHD1, EMP3, PMAIP1, CACNA2D3, CDKN2A, CCDC102A, ABCA1, SHB, COL6A6, TGFB2, GPR176, AGRN, C4orf46, GOSR1, GRHL1, OTUD4, HEPHL1, CLK4, PPP1R15B, FIRRM, AFF3, FNDC4, PPTC7, NFKB2, IFNGR2, PMP22, ACE2, BTN2A2, GABPB1, GALNT6, LRRTM4, BMF, DSTN, GPR108, E2F5, PREX2, ETFA, MTMR1, RYR2, RBBP6, IQGAP1, TP63, AGBL1, RHD, CCDC69, SLC41A1, CD47, PHYH, PSTPIP2, CNTN5, ANKRD33B, BLTP3B, MARCKS, PKD1L1, DCAF13, AP5Z1, BMX, F2RL1, PTGFRN, DCBLD2, SLC8A3, SLC38A2, STARD3NL, CTNNA2, DOCK10, TBC1D9, THSD7B, PTPRK, SRFBP1, TENM2, DYNLT3, IQCN, WWC1, MTFP1, GRID2, TRIB1, RBBP9, UPP1, DCC, DNER, STXBP3, C2orf76, RAB27A, KIF21B, NFKBIZ, PSEN1, GSG1L, LGR6, NUAK2, TMCC2, INTS4, TICAM1, LAMC2, CYTH4, CBFA2T3, PAPSS2, IL18RAP, PLCE1, TP53RK, SIRAL2, CRISPLD1, RIN2, PIK3R4, PDLIM1, MAP3K8, ZFP36L2, ANKFN1, SUSD5, ENKUR, ART4, STARD10, LRIG3, FOXP1, TBC1D10A, DSEL, TACC1, FRMPD4, VMP1, VPS37A, PPP2R1B, ZBTB39, SIK1, MGLL, EIF1, SOD2, PDE1C, SERPINE1, ANXA7, PAXX, BHLHE40, WDFY1, UST, KBTBD2, CLIC4, PTHLH, IPMK, TNFAIP8, E2F7, STX6, PRRG1, PARP14, EBI3, SLC9A8, DLGAP1, ACO1, LMTK1, BSDC1, SRF, GRM8, TNFRSF11B, GCKR, ZBTB21, BIRC2, COL27A1, GPATCH2L, COL5A2, PLK2, LRRC32, TAP1, GGH, SMURF1, KMT2E, TNFRSF9, SSPN, DBI, RCAN1, EHD1, PLEKHA1, PDE11A, NIN, DSE, FADS3, PVR, PNPLA8, SESTD1, RHBDF2, CDH23, FSTL1, N4BP2L1, GCH1, RNF150, RFX5, ATF5, GUCY2F, HFM1, NLRP14, PDLIM3, ADAMTS9, RSL1D1, OPCML, LINGO2, RELA, OSGIN2, ZFPM2, CREB3, NEIL2, TRPC7, FAM111A, SPPL2A, SRPK1, HNRNPC, JADE2, ZNF91, NSUN7, CD274, ERN1, ACKR3, NABP1, TAF4B, JAG1, NAP1L1, TNFAIP3, RELB, BTRC, PLSCR4, TRIP10, PIK3C2G, CLTB, CREB5, SPMIP4, GPBP1, CASTOR1, APLF, ICAM1, NIPSNAP3A, RELL1, NFKB1, DAAM1, NCEH1, PLOD2, TNFSF8, CYB5A, PARP16, ZNF706, TRIM37, IKBKE, WARS1, CSF2, NTN1, RAP1B, NMNAT2, SCNN1A, CD82, KIF13A, TTC23L, FSTL3, SREK1IP1, CRTAC1, ADAM9, WDR48, ARL14EP, VDR, UGCG, BTG3, ART3, NAV2, KLF3, SMPD2, CEP135, RHCE, BAHCC1, RAB23, RAPH1, FABP4, LOXL2, KCNB2, EFNB1, GFPT2, ZNF217, ATP1B1, TNFAIP2, PRCP, HIVEP2, HLA-E, EFNA1, CYFIP1, PATL1, RAB3IP, MMD, SLC36A4, TNFSF18, GBP1, CXXC5, GRID1, EML4, ZEB2, CCL2, DHRS3, IGSF3, ZC3H7B, IL32, WDR49, BEST1, MCAM, CFAP43, DSCAM, RHOG, CSRNP1, NRG1, MSN, CFAP61, BCL6B, KLF7, ZNF697, CTHRC1, DARS1, TPM1, NLGN4Y, DLD, ABCF1, CAB39, YPEL2, OGFRL1, POR, POGLUT1, FAM177A1, TPO, COL25A1, TRAF3, DDX3X, SQOR, FER1L6, ACAN, TANK, GLIPR1, FKBP15, CHIC2, MRPL24, ZNF385D, BST1, B4GALT1, GPC6, LIMS2, NR4A3, DIS3, NGRN, CWF19L1, OGT, PKNOX2, PERP, SPECC1, FAM171B, STAT6, CHD4, PIEZO1, FECH, ANXA5, KIF26A, VCL, HDX, CFAP91, RAB12, SLC7A2, DLG2, CD226, MMP10, USP12, ZFP28, HHEX, NKD2, PRELID1, MT2A, IL7R, AGBL4, SIK2, SLFN5, LARP6, GOLPH3L, NRG4, MAP2K3, GRAMD2B, ATF3, IL33R, CLDN1, ZFP69B, CLEC2D, F3, DDX47, ATP10B, RSPO3, C2CD4B, DDX3Y, TLE3, TEF, CA13, SPHK1, IRAK2, NFKBIE, PDLIM4, LIMA1, MBNL2, TMEM217, CDV3, G3BP1, TMEM237, DUSP5, BAZ1A, IFNAR2, SH3TC1, ABCG1, IL18R1, DDX21, C2CD2, RCN3, LHFPL3, GNAL, PLLP, ALS2CL, ABCA5, TMEM50A, ATL1, SLC2A6, RBBP8, UQCRB, PAQR5, OLFM2, SMAD3, PALS1, GADL1, STOML1, HBEGF, IFT20, SLC25A25, IFIH1, MYBL1, BZW2, EFHD2, GNRH1, SLC12A2, PTPN12, PDGFA, ROCK2, NFATC1, WDR45B, ETV6, NAA50, ME1, KCNJ2, PLAUR, DPP10, KYNU, CD40, CADM2, KMT2A, COLGALT1, MCU, P2RX4, CNTNAP2, FYB1, CCDC73, PLPP3, TRAF2, CDC14A, AZIN1, HMG20B, HPSE2, SERTAD2, TUBB6, CALN1, KLHL5, SSB, ARPC2, ANO9, CSMD1, IRF1, PLEKHA4, SLC15A4, SEMA3A, IL4I1, S100A11, ANK3, SERPINB8, BCL2L11, CSRP1, ITSN2, VEGFC, TMEM35B, ZC3H12C, SEC24A, GPR68, SNN, NSUN4, KLHL21, FTH1, PSEN2, DPF3, MYO1E, ARHGAP31, DUSP10, PRPF40A, RUBCNL, ESCO2, TP53BP2, ELAPOR1, ZBTB38, WASF2, RALGAPA2, CXCL8, SLC26A8, DDIAS, LACC1, BCL9L, VIM, SLC7A11, MRPL32, PARP8, SLC25A37, TIFA, ITGB8, FOXK1, CX3CL1, TGFBR1, CYTH1, CDH5, SRGAP1, MCUR1, SMC1B, CD69, SQSTM1, INTS6L, CAV1, SSH1, LRRC23, SUB1, CSRP2, TNFAIP1, GTF3C4, TDRP, STX12, PTPN2, FGF18, RIGI, SLFN11, NANP, FMNL3, LAMP3, LAMC1, ANKRD18B, MSANTD3, KITLG, NBN, TP53, CLSTN2, PTGER4, PDE9A, CISD1, SPR, CRIM1, RBM44, ETV7, FRMD6, CNKSR3, UBQLN4, CD81, TNFRSF10B, ZDHHC11, VCAM1, TNFRSF1A, NXT1, USP54, RAI2, MB21D2, HDGF, IPPK, DENND2B, KLF10, SYT9, ACOXL, MCTP1, TNIP1, CALD1, C5orf24, ZNF140, ZNF474, ZC3H12A, PXDN, TES, SGPL1, ALPK1, GABARAPL2, NCR3LG1, SDC4, CDC42SE1, CHD1, KCNN2, BCL6, NUP58, SLCO5A1, TRIM47, STK40, TGFBI, IL1R1, MAP1LC3A, TMEM231, LRRFIP2, RAC1, SOX7, CDH11, SAMD14, SPNS2, CCNL1, YME1L1, IFNGR1, ALCAM, YJU2B, WBP2, OR51B5, SAV1, NFE2L3, TNIP3, RBM38, KCNH8, PPID, TTC39A, DDAH1, CREB1, PSME2, JAM2, DGKB, TAPBP, KDM4D, DENND4A, ANK1, ARSJ, NEBL, HIVEP1, NDRG2, IL1A, C6orf58, CCL17, PEX11G, NOTCH2, GRINA, CNTNAP5, SYNPO, AIMP2, SLCO4A1, PALM2AKAP2, SLC12A7, PANX1, HDAC9, DRAM1, PDZD2, FBN1, FOSL2, EPHA2, SMOX, ADAMTS4, CATSPERT, CHMP4B, NFE2L2, PPP1R15A, TP53INP2, CNDP2, MAPK6, EEF1A1, ZSWIM4, CTSS, SHISA2, PRPF39, GPAT4, BPGM, RALGAPB, ZNF620, FNDC3B, UEVLD, PDE5A, TRAF1, TTC27, DUSP16, ERO1A, MACIR, ABI3, TLL2, SCOC, KRR1, RPS3, CPPED1, YPEL5, PFKFB3, ARL2BP, PTGFR, DNAJA1, CD83, MAP3K1, MSANTD3-TMEFF1, WDR75, EPB41L3, RBM23, DNAJB6, ANP32E, HAPLN3, IGF1, ERBIN, PHLDB2, TMEM120A, TAGLN2, P3H2, LOX, RAPGEF5, AHDC1, SH3GL2, STAT5A, ZNF823, NRIP1, HNRNPU, TREH, OSBPL3, GPR137, BRPF3, SYNJ2, GPX3, KLF9, RNF122, IL6ST, STX11, CSTB, CLEC1A, AKAP12, PGM2, POGK, VEZF1, AP1S3, NFKBID, CARS1, MYH9, UCHL1, LDHAL6A, MCL1, SIN3A, NEK8, CDKL4, ETV3, SLC30A7, KLF5, REL, COL17A1, CCDC50, GRIP1, ELL2, NIBAN1, WNT2B, SLC6A4, IPO5, UBP1, HLA-A, CYLD, CGAS, IFRD1, ACTR3, TGFBR2, FOXO1, LGALS1, GATA6, NINJ1, EXT1, GORAB, ACADSB, SLC35F2, LYPD6, SLC41A2, WTAP, LACTB, DUSP3, CNN3, ALAD, CCL20, L3MBTL4, CLIP2, CDK7, DAPK2, SELENOM, PRKCD, CDK8, ARHGEF40, RRH, MAP3K11, CD44, DENND2D, TNFRSF21, TNFSF15, DHX9, BOK, SERPINB2, SEPSECS, RELN, DUSP8, TBC1D22B, BMAL2, GPR158, LSAMP, RTCB, TJP2, MALRD1, RIPK2, YAF2, MEAK7, A4GALT, POMGNT1, TEX29, RAP1GAP, B4GALT5, ADAMTSL1, SLC7A1, ZBTB17, POLR1F, RPS6KA2, SEMA7A, COLGALT2, MAP7, BLOC1S6, TM2D2, BCL3, TAX1BP1, HLA-C, SCYL2, NOC3L, IL6, KIAA1217, CCDC82, COL12A1, USP24, RNF19B, CD58, SLIT1, TYK2, KTN1, TLE4, ATP6V1A, ITGBL1, PRSS23, FZD6, B2M, RELT, PARK7, DGKI, S100A6, PCDH15, MTMR7, C19orf67, PUM3, HROB, S1PR1, HECW2, ADAM32, CKAP4, RAB32, RNF145, C3orf52, RAC2, NEDD4, DR1, TSC22D2, RND1, FAM110A, UTS2B, CAV2, TAB2, IFT57, DOK5, RALYL, KDM6B, TRAF6, VPS13C, BIRC3, JAK1, CD207, SLC31A2, NRCAM, FNBP1, RP1L1, ASB1, NAV3, IFNAR1, ELOVL5, GEM, SPEN, ICOSLG, MRPL14, EHD4, AFF2, ADAMTS18, FERMT2, POU2F2, PROX1, TNIP2, SLC50A1, SEMA3C, LURAP1L, IL3RA, CSF1, UBE2Z, MAFF, QSOX1, C6orf52, OPTN, SAT1, COBLL1, PLEKHG2, HINT3, SLC44A3, PPM1K, ATP13A3, PDGFB, ARID5A, MTUS2, TANC1, EIF1AX, C1orf56, VSIG1, HRH1, MCF2, SNRPA1, ITGAV, ECE1, KLHL36, MT1E, RUNX1, HELB, INO80C, PLTP, CFLAR, IER3, LONRF1, KLF6, ABCB11, NLK, RANGAP1, SMURF2, SAMD4A, LYAR, GOLPH3, TJAP1, ZFP36, DEDD, CCDC83, HYAL2, ZNF460, RAP2C, ZBTB10, CDON, LRRC49, ZBTB5, EDF1, NFKBIA, NPAS3, LYRM1, BAMBI, PRMT2IP, NFKBIB, SCYL3, CNOT12, C1QTNF1, CTU2, PRRC2C, CLEC9A, LAMB3, C2CD4A, HES4, CXCL1, SH3BGRL2, COL4A1, BMP2, RNF11, PPA1, OAS3, ASIC2, CAMKK2, ROBO1, PQBP1, DGKD, SLC26A7, NNMT, TBC1D4, AP1AR, GLIPR2, ABTB2, MASTL, SPAG9, LRRC1, ETS2, NALCN, CACNA1A, FOXO3, C16orf46, PLA2G4C, ELOVL7, ZNF71, NOCT, CDK6, EVA1C, ASXL3, RNF24

Column: supp_gr.210005.116_Supplemental_Table_S1.xlsx-0_vs_60_min_TNFa_downegulated-Symbol
Caption: Supplemental Material
Genes (1010): EMCN, ADHFE1, TEX2, DUSP7, TTC13, LIPG, UBTD1, ALX1, CEP162, EFCC1, FAM110D, CEP104, HDDC2, RARG, SNRK, MAP3K6, MDFI, CDC6, SNX25, WDFY4, MSH2, ECT2L, TMEM192, PRXL2A, HSD17B11, SLC13A4, GDF11, ABHD17C, TNFSF13B, RPA2, SLC47A2, GBA2, PGPEP1, SIRT5, MIEF2, CEP20, MTUS1, ARL5A, SNTA1, NOS3, SAP130, PDE7B, FHL1, MBOAT7, MADD, TRIM14, PLAC8, PDK1, MYH10, UBE2D4, SNX18, SDHAF3, SNPH, SLC25A10, PLS1, TGFBRAP1, NUDT6, REC114, QDPR, PITPNM2, ZNF215, CEP126, BCDIN3D, RTN3, NFATC3, VANGL1, PEX2, TRAPPC6A, SULT1B1, ELK1, ETHE1, SLAIN1, ORAI3, RFXAP, L3MBTL3, CDPF1, ERG28, SDSL, ASB11, BCAP31, POLR3B, PLCXD2, DUSP4, MXI1, MAOA, KIAA0040, BLCAP, LHX6, PEX11A, COQ3, NAA16, MPLKIP, AKR1E2, SLC40A1, ASB14, FRMD3, GNG11, RNF149, NBEAL2, FAM8A1, CEP41, TTC31, NHSL2, DCBLD1, RSPH3, CHST15, RDH10, NPR2, LRRC8D, KMT5A, TOMM20L, ERBB2, NUAK1, OBSL1, PNMA2, APPL1, COX11, MBOAT2, ACOT11, SLC44A1, PARD6G, ATOSA, SEMA3F, CYB5D1, SMARCA2, CIPC, GAB1, EFEMP1, TMC7, DDR2, PDK2, GDPD1, ZNF365, HLTF, NID1, KCNK6, PSAT1, EEF2K, GSR, PRAG1, PDCL, CENPI, AACS, ZNF331, DEPDC1B, ATG4C, CCNDBP1, KAT2B, ARHGEF3, NDUFAF6, SCPEP1, RAB3B, RREB1, TMEM200A, NT5DC3, MRPL16, NCAPD3, TEAD4, RAC3, TSPAN12, CABLES1, B3GALNT1, ADCY9, LRP8, NOL12, LOXL1, TBKBP1, SIM1, GXYLT1, ARHGDIB, PROCR, CHST12, DDI2, MBLAC2, PINK1, ATP7B, CPNE2, GPAM, PPP1R7, TMEM201, KLHL6, KBTBD3, TMEM268, EPOR, TBC1D24, GDF6, COQ7, TEP1, INO80E, APOLD1, IARS2, XAB2, TP53INP1, TCAF2, ECH1, ADCK1, COPG2, PGM1, PRICKLE1, DNASE1L1, P3H3, EGFL7, KLF13, HEMK1, CCND3, SCD, IFFO1, LETM2, NTHL1, SIAE, HERC3, GRAMD1A, NLRC3, EPAS1, SLC26A6, GAREM1, MAP2K6, TAL1, EAF2, LRRC20, HAUS1, AKNA, ZNF138, DDX11, ZNF607, NSDHL, GCHFR, TDP1, SOX17, CLEC2B, GRAP, IL6R, DLAT, TSPAN5, SYCP3, LNPK, DCAF11, OSTM1, ANTXR1, SLC2A1, WSCD1, MAN1A1, RNF166, IFI44, CZIB, USP44, PLEKHA6, ARSK, FAM171A2, LRRC45, GMPR, MEST, MPPE1, VSIG10, TENT4B, INPP5D, ZNF546, AHNAK2, HJURP, EHMT2, LNX2, C5orf63, CHRNA1, KCTD1, ZMYND8, FNBP1L, PRSS3, ACBD5, AKAP7, LIN7A, TMEM106B, CCDC134, RNF41, FHL2, PIK3CG, TRAK2, MTX2, WWP1, EHD3, CDC25B, RRM2, C20orf96, PAN2, ZFYVE21, FBXL4, NTN4, MGST1, BRAT1, TM7SF2, MGAT4A, SMARCD2, ABCC5, ATRAID, PPP2R5A, STRADB, MAP3K12, ERP29, PBXIP1, CTSC, SOBP, RNF8, LONRF3, SOCS7, NYNRIN, OAS1, ZNF780A, NRROS, CREG1, CYB5R4, BBS5, BCORL1, SAXO6, DIPK1B, LY96, MANEA, GGA2, RIDA, MET, INTU, SKP2, MCM6, SH3BGRL, NDUFA8, LPCAT4, PRKACB, TBC1D30, EIF4EBP1, DCP1B, EML1, VPS26B, IQCE, EMP1, UBA7, STXBP2, ARHGEF37, ENDOD1, IQSEC2, LCA5, PLEKHA5, SLC29A1, NHEJ1, SRPX, PTGR2, INKA2, COG4, HVCN1, TNRC6C, NR1D1, SYNM, TTC12, SCP2, UBL7, VASH1, NOVA2, GSTA4, IMPA2, SNX7, WDFY2, LRRC27, FGFR1, ARL3, VAMP5, RIMS1, RUSC1, CPT1A, ETV1, TTC7A, FAM124B, CAT, MMP28, TLR4, MGST2, SLC2A10, STIM2, WDR24, LEMD2, PSIP1, PXYLP1, ACE, ARMCX5-GPRASP2, HACL2, FAM217B, PLCB3, MID2, CMTM7, TUBGCP3, TIMM21, CETN3, G6PC3, ABHD4, ABCB9, PNP, SLC25A5, ACAD8, SMAP2, ZNF710, RNF182, ARL6, CAMK2G, GCAT, PTCD2, TSPAN13, PRTFDC1, KCTD15, NFRKB, PPP1R3B, KYAT1, TEX9, LPCAT2, BMP2K, KLHL4, ATPAF1, FAM174B, PPFIBP2, SSH3, WFS1, DNAJB2, RGS7BP, LRP5, EPB41L1, TSC22D1, MALL, ZMYM3, ZFP30, RPA1, PXK, USP30, GMCL1, CTNNBIP1, NT5E, FAM117A, TMEM65, GOLM1, CABCOCO1, GPT2, GPD1L, EPS8, RNF144B, MFSD6, NQO2, TMSB4X, STAT1, THRA, HAUS8, NR5A2, TM4SF18, SCD5, GPI, SYNJ2BP-COX16, TBX18, ZBTB16, SNX30, NR2F6, KLRG1, SAMD13, CARD19, TMEM45A, FAM53B, PTPN13, TLCD1, TMEM80, TCN2, GLCCI1, SHMT1, RTN4IP1, LIMD1, KLHL3, DIP2A, TMEM218, TMEM187, EIF3F, CACNB1, RUBCN, ZNF837, EBPL, CDCA7, TRERF1, NDFIP2, BCAT1, RASSF9, CENPQ, ARSG, ASAH2B, MMP2, ZNHIT3, ZNF786, PHGDH, COPZ2, DHRS4L2, FOXJ2, MPZL2, ZNF554, SH3TC2, TMEM62, ZCCHC2, MBOAT1, JPH1, CCSAP, PRKAR2B, SHOC1, SIRPB2, DSCC1, MERTK, KCNMB3, BMP6, TDRKH, TMEM182, ANKZF1, THEM4, NECTIN3, TMEM14A, ORC4, ELMO3, HID1, SETDB2, KLHDC8B, MAP3K4, PYROXD2, ARHGEF6, SCG5, UBXN2B, PUDP, DIPK2A, KCTD7, IRAK1BP1, WDR35, JAM3, TPST2, SMARCD3, SLC35A1, CYP2U1, NEK6, CCDC88C, PLCD3, DTX3L, ESYT1, LTA4H, SLC7A5, ARHGAP12, PARP9, LYL1, RMND5A, LMO2, HADH, BEND7, PGF, MON1A, COQ2, SESN3, RNF144A, CD55, TMEM170B, FAH, ARHGAP39, ZNF362, ZNF433, CDK5RAP3, ATP7A, IGFBP4, ST8SIA4, NECAB3, ZNF395, PPIC, PRUNE1, SLCO2A1, STK16, NIPSNAP1, ANKH, RAB3D, ATP8B2, POP5, TOMM7, VWDE, SLC43A1, ITGA3, SPTLC2, SLC1A1, DHODH, TM7SF3, PYGL, RAD17, TRANK1, HMGN3, KLF15, MED25, FBLN5, ACOX2, TEX264, POGLUT2, FAT4, ATM, SPRY2, ST3GAL1, TMEM208, TMLHE, PPARGC1B, FANCG, NIPAL3, SPICE1, CLSTN1, PLCD1, TPD52, GLRB, NUMBL, ENG, CD109, ANKMY1, SHE, GLRX, CYBRD1, CRACR2A, JADE1, TACC3, CYYR1, C2CD2L, PFN2, FBLN7, SLC25A23, FAM234B, DIXDC1, TMEM9, APEH, ANGPT1, SFXN1, VSIG2, FGD5, LDLRAP1, PLA2G12A, TIMP2, CGNL1, GCNT1, OSBPL6, GON7, TESK1, SAMTOR, ATP6V0B, SERPINI1, THOC3, E2F8, HNMT, CAPG, TMCC3, EBNA1BP2, RUNX1T1, UNC13D, MORN3, MORN4, THSD1, HMOX1, CKAP2, KRT80, RGCC, NDRG3, PPIL1, OTOGL, HS3ST1, ZNF879, BTN3A2, CTSD, TSHZ3, ST3GAL5, AFMID, MRM1, GALNT10, LDB1, LMO4, EHHADH, GPAT3, ANKS6, GTF2H5, EIF2B3, PIP4K2A, NRP1, CDCA7L, SLC3A1, SLC2A3, LMNB1, RSBN1L, ZNF366, AAK1, TOX2, IFT54, CLU, HDAC11, GIPC2, COX6B1, ANKRD39, PACC1, GSDMC, ADGRG6, PYGB, DPYSL2, ELOVL4, TMEM101, KANK2, ZNF577, ZNF792, ADAM20, MCM2, CASP6, ITPRID2, MN1, STRBP, PTCH1, SORD, STX3, MTSS2, ADGRE5, GFOD1, SNED1, FBXO25, NPAS2, IFTAP, HPS3, MLF1, CEP97, LYN, RBM18, SWI5, APLN, SLC16A4, SEMA4D, CXADR, TTC8, UQCC5, MAST3, STK24, MFNG, TRAM2, NCAPD2, IDH1, SRM, NHERF1, POMGNT2, HIP1R, SLC20A1, CAPRIN2, TMEM59, TIRAP, CCDC88A, GPRASP3, VIPR1, ITGA2, SEMA3G, TRAF3IP2, PIF1, FAM161B, ABHD6, EEIG2, PLAAT3, ATIC, ALDH6A1, RNF135, CLMN, FADS1, GNAI1, SLC9A7, DLG3, MRPL22, RCN2, GMIP, LHFPL2, CMBL, SATB1, TSHZ1, ADH5, BTBD8, ZNRF2, SHPRH, ZNF30, SLC18B1, ZNF214, GPC2, MYLK4, PCYOX1L, RPS6KA5, AP5S1, ZNF490, MLEC, IL17RA, TPP2, LMCD1, RHNO1, CPA3, DDR1, SETD3, EDEM2, GABBR2, TLE1, SH3BP4, SEMA6C, CLSTN3, SCN9A, DHRS11, KLC4, DLG4, THEM6, CD24, PROS1, NRK, VGLL3, DNAAF11, HTRA1, CMTM8, NUMA1, DHCR24, LMO7, SSX2IP, RAB3C, DYRK2, TCEA3, POPDC1, STK38L, PCGF5, ING1, ZNF691, STXBP1, PDCD4, CYP4X1, KCNMB4, ZNF436, ZNF57, FZD3, ESAM, NIBAN2, PREPL, SHC3, ADGRA2, NRP2, SLC45A3, ABHD12, KIT, CAMKK1, GNB1L, TOP2A, LGR4, FANCE, EIF2B2, LTBP2, GPRIN3, RHOBTB3, C19orf12, RETREG2, SNCA, CEP250, OPRL1, FAR2, TYSND1, CTDSPL, FRY, AP4E1, ERLIN2, RSAD1, CUL4B, PECR, SPATS2L, PEX19, NF2, GCLC, CEACAM21, SERINC2, IFT27, MLYCD, GK5, FRS3, EFCAB7, CAPN5, TCAF1, GNB4, TSEN54, LYPD1, SCARB1, SGO2, LSM11, RGS17, CLDN18, LIFR, DNMT3B, USP18, SP110, YIPF1, SLC67A2, TAC4, ZNF446, ALDH3A2, HDAC6, SOCS3, MDFIC, SMAD7, ARID4A, LYSMD2, ARHGEF9, LPAR1, ACAA2, ZNF594, ARHGAP18, ZSWIM3, ZNF519, ZCCHC24, GALC, SNTG1, TIPE3, AP3M2, CARD8, RRAGB, SMAGP, SLC60A2, OSTF1, RNF152, VAMP2, NLN, PIM2, AGPAT2, SAMD9, DGKA, NR1H3, POLM, FBXO32, NRGN, PNPLA2, SLC27A4, RPS6KA4, SLC12A6, KIF9, SH3GLB2, MTHFR, ZBTB18, PIP4P2, VCF1, PKP2, TMEM245, TGFA, PIGS, FAXDC2, GGT5, ANKRD13D, MPZL3, ZMAT5, JHY, FAABTP, MEIS1, SMARCAL1, HEG1, TET1, MED29, EPHX4, MTM1, SORT1, CFAP97, ACADM, MEOX2, PIGK, PDK3, VOPP1, PRTG, AGFG2, SLC2A4RG, ALDH1A1, GARRE1, DNAJB4, INPP5F, PRR5L, ABCD1, MAPK9, FAM78B, MCUB, FAM117B, NRN1, CDYL2, SMYD4, PALMD, AK5, SMAD9, ZNF665, GNA14, DGKE, ABHD3, THYN1, LBR, L2HGDH, FLVCR2, XPO7, TMEM273, TIPARP, TMEM131L, ERCC6, LRRC66, KRT18, AP2A1, ACSS1, PAPSS1, SYT17, MRPL58, C1QTNF6, JDP2, PCGF2, TIMM22, CAP2, RETSAT, TSC22D3, ITGB5, TCP11L2, CARD10, TMEM177, SCCPDH, KIAA0586, PRB3, RECQL4, FLYWCH1, CDKN1B

Column: supp_gr.210005.116_Supplemental_Table_S1.xlsx-0_vs_90_min_TNFa_upregulated-Symbol
Caption: Supplemental Material
Genes (1511): GRIA3, SLC2A6, SLC7A1, EIF2S3, PLTP, CD82, CHODL, FDX2, MCMBP, TMCC2, NCR3LG1, TTC39A, TGFBI, COL12A1, GUCY1B1, NGEF, KCTD20, RASAL2, SPRY4, BMP2, LHFPL3, TRIM56, ARNT2, ZNF140, C3orf52, DOCK2, MDGA2, DARS1, PKM, ARL14EP, PPA1, KCNJ16, C2CD2, CD9, TMEM185A, ESCO2, MICB, SP100, NBN, PANX1, STK26, CLSTN2, TRIB1, SPEN, ADCY5, BNIP1, CCL20, MACIR, UGCG, GPX3, QSOX1, MTAP, BAMBI, SMURF1, POGLUT1, RAB13, NIPA1, RCN3, KIF21A, NTNG1, DSTN, ZBTB49, VWA3B, GPR108, TMEM106A, OGFRL1, JAG1, DHX58, DCLK1, TGFBR1, ANKRD36C, IFNGR2, ST18, FADS3, GRHL1, ICAM1, SAMD14, MSANTD3, GCH1, YJU2B, CNTN6, IL3RA, LPA, SYNPO, RAB38, NFKBIE, ZC3HAV1, LARP6, HDX, INO80C, CHD4, P4HA3, OXTR, APOL1, ANXA7, S1PR1, MOB3C, TBC1D2, SLIT3, ABCA1, NEBL, PPP1R15A, EIF4E3, ADAMTS9, ARHGAP15, CACNG8, ITGB8, MYH15, LRRC49, NOP16, CA1, SEMA7A, RANBP10, PSEN2, IL7, KHDRBS2, GPC3, PRPF39, DYRK3, ASTN1, MGLL, CDC14A, FABP5, LILRB3, ANK2, CNTNAP5, UNC5B, ETS1, PPRC1, CHD1, PTGFRN, ATP10B, TNFAIP3, CNDP1, BCOR, ANKRD33B, FAM89B, TAFA1, MRPL14, NFKBIL1, FBXL5, CNTN1, NFE2L3, TAP1, HECW1, ATP13A3, SEMA5A, SLC7A2, NNMT, GRIP1, PRMT2IP, SH3BGRL2, KTN1, RPL14, UNC5D, HLA-C, SLIT1, FBN1, LAMP3, PIM3, DCAF13, KITLG, SFMBT2, ADRM1, PDLIM4, ENKUR, BTN2A2, KCNH1, RBM47, CDK7, NPAS3, MCUR1, COL27A1, SOD2, RELL1, STK32B, PTAFR, CYB5A, PDZRN4, GALNT13, DHRS3, PCSK2, TRAF2, ATP2B4, SH2D4B, IFT57, PEG10, AOAH, RPL18A, NRG4, FOXP1, ZNRF1, PDLIM1, FGF5, MAP3K11, TRIO, LINGO2, MFHAS1, MYO10, SMC1B, RELN, TFEC, TLL2, TNIP3, ATL1, YPEL2, TMOD1, POR, KCNQ3, SPMIP3, SNRNP27, HINT3, GALNT17, NLGN4Y, PTHLH, CALN1, ABCA13, VAV2, PMAIP1, C17orf58, SLC8A1, GBP2, CAV1, ITPA, BCL2L11, ERN1, IL1A, ACO1, MIOS, GPBP1, PPIF, SPHKAP, FAT3, SPSB1, PHACTR3, EEF1B2, ZHX2, ATF5, ENPP3, ASAP1, KIRREL3, PLA1A, PLXND1, LACC1, TBC1D22B, TMEM132B, COLGALT1, HBEGF, CFLAR, SNTB2, GFPT2, TMEM38B, CCT3, CPXM2, TNFAIP1, MAN2B1, LYPD6, ACSM6, MPZL1, LAMC1, RHBDF2, SLC50A1, SDC3, KCNE1, CLEC1A, L3MBTL4, CTHRC1, TRAF3, DLGAP1, SYNPR, TNFRSF11B, NXT1, LACTB, MTHFD2, GCNA, FGF13, ETV3, KIF13A, CDYL, CHRM3, XKR4, COL19A1, DRAM1, SEC22C, SORCS3, BPGM, MUC19, CLIC2, N4BP2L1, NFKB2, SGCD, ACOXL, OSMR, COL17A1, GSAP, NOTCH2, SLC14A2, DDAH1, TGFBR2, PCDH11X, SH3GL2, PLA2G4C, FRMD6, SLC31A2, METTL18, LSAMP, CYTH1, LONRF1, ADAMTS17, RIPOR1, PCSK5, PTPRA, CCDC3, HYDIN, FXN, TNIP2, PRCP, RTN1, GRIN2B, SLC1A4, BORCS8-MEF2B, CNTN5, SRPK1, EMP3, SRGAP3, ZBTB17, STX1B, PIR, DENND4A, IL15, KIF6, CDC50A, IER3, POMK, CACNA2D3, ZMAT4, SLCO4A1, EFNB1, BMP1, N4BP3, SLC35F3, MSX1, TANK, CD207, GATA6, NANP, BID, LRRTM4, DSCAML1, KCNK2, FLI1, MYO3A, P3H2, SPNS2, SERPINB8, SLIT2, COL4A1, ADAMTS3, NIN, PAG1, ARSJ, SPECC1, CAMKK2, GABRB2, ZNF217, MCTP1, GEMIN7, MTMR14, CPED1, NABP1, C8orf34, BICDL1, SLC8A3, MAP4K5, COX7B2, ABCA10, FAM110A, PODXL, KYNU, ZFP36, NAP1L1, ARL2BP, TYW5, RSPO3, KDM2A, SERPINB2, ANXA5, FBXW10B, TMEM232, ART3, DPP6, ARL6IP5, CDH8, PMP22, NXPH1, BANK1, S100A11, ALS2CL, NMNAT2, GLIPR2, EFR3B, TEAD1, TET3, LRRC32, SPHK1, CNTN3, CPPED1, SAMD4A, FLAD1, ARRB1, BCL9L, SLC7A11, TG, RND1, CHIC2, TRHDE, SLC26A8, FNDC3B, PAK1, SLC12A2, GPAT4, STAT5A, CNN3, TM2D2, CADM1, WDR75, ALDH1A2, NOC3L, RIPK2, SNTG2, DNAJA1, SDK2, DRC11, TPM1, CD47, ADAP1, MAEA, GRIA1, NADSYN1, MAP3K8, ISG20, CHN2, MYRFL, DTX3L, UVRAG, SYT9, RAC1, PLD5, ME1, PTH2R, SLC24A3, GFUS, ZBTB10, GEM, CCDC30, XIRP2, RNF19B, PNPLA1, DGKB, LRRC63, DHX9, TAX1BP1, GXYLT2, PINX1, ELOVL7, GPR156, TANC1, RHOG, EYA2, NRCAM, R3HCC1, SLC25A51, BEST1, TNFSF15, GRHL2, HLA-A, PFKL, PDGFRA, RAPGEF5, CCL2, SERPINE2, DCC, CDKL1, IFIH1, PKHD1, PRRG1, NRXN1, RPS3, SEMA4B, AKT3, PI4K2B, MYOM1, FMN2, SLC39A1, CALD1, BAALC, MOGAT1, NR3C1, PTPRT, NHSL1, ZC3H7B, ITPKC, CACNA1C, PARP8, CFAP43, TMEM50A, DHRS9, UNC13C, STK31, MYO1E, BIRC3, IL7R, PQBP1, CD274, BNC2, UNC80, RANGAP1, GLI2, CFAP47, FAM186B, RHOBTB2, TAGLN2, SLC44A3, CLDN1, CSRP2, RAB12, PFKFB3, ZNF385B, SMURF2, RAC2, RAP2C, FOSL2, C1orf56, UTS2B, DENND3, TMIE, KLF9, PPP2R1B, TRDN, HCN1, WIPF3, KCNK1, PROX1, DENND2D, PRDM8, SAMD5, TNFRSF21, CSF2, SPR, SCYL3, STX11, MSN, ABI3BP, RALGAPA2, PEX11G, PGCKA1, TIFA, NELL1, CLEC9A, STK32C, INF2, SNRPA1, IFNGR1, ELL2, ADGRF5, USP24, IRAK2, GRID1, SKIDA1, NTRK2, POU2F2, AGO2, GMEB2, NINJ1, ANKS1B, EIF5B, RNF122, ZNF583, DRC10, MAP1LC3A, COL4A6, CLDN11, SPOCK3, TIAM1, KDM1B, SPATA16, ZDHHC11, BRPF3, CLEC2D, EEF1A1, RALGAPB, SSPN, ERBB4, CDV3, UBQLN4, ABTB2, TENM4, RAP1B, CATSPERT, COX4I1, DIS3, KLF3, UST, CD101, TRIM36, LRP2, MT2A, HNRNPC, MYO7B, KCNH8, ZC3H12C, WBP1L, ANKFN1, SSRP1, C5orf24, NUAK2, GRIN2D, CSRNP1, GPR158, MPPED2, ZNF71, TJP2, PPARG, KCNN2, ACAN, CDH22, TICAM1, ANK3, PPM1K, ZNF620, G3BP1, TJAP1, RHD, IRF1, STX10, PAMR1, HEPHL1, BHLHE40, TP53BP2, ZNF697, ATRNL1, ENPP4, DOK5, DNAJB6, GNA13, ADAMTS20, CD69, PLEKHG2, ADAM32, SQOR, FOXK1, TCF7L1, PLGRKT, SESTD1, ZBTB38, VPS13C, CKAP4, CFAP299, SLC11A2, TNIP1, ATP8B4, RP1L1, ROBO1, UPP1, TMEM132D, CASP7, TIMM17B, RBBP9, AGBL4, TP63, MEGF9, STARD10, CSNK1G2, INO80D, SV2B, PDCD1LG2, POMGNT1, PTPRO, GPR107, SLC4A4, NDST1, NEURL3, SLCO5A1, SH3RF3, E2F7, WDR89, CNGB3, MTUS2, RNF145, CDH11, NECAP2, NIBAN1, IRF2, RALYL, MB21D2, GORAB, COL23A1, CNTNAP4, CA13, MTMR1, POGK, MDGA1, FMNL3, STK32A, IKBKE, PWP1, UBP1, HIVEP2, CAB39, BCL6B, BAHCC1, RBFOX3, ZFPM2, DGKD, TSHZ2, RELB, DPF3, RAB23, SPPL2A, GPR176, IL33R, PAPPA2, ZNF267, KCTD16, BOK, CCRL2, CSF1, OAS3, LRRC4C, MOB3B, SLC25A37, GRB10, FYB1, FAM194C, AK8, NUP153, PIM1, RIN2, NTSR1, WTAP, SEMA3C, EML4, FAM171B, SGPL1, KLF7, PLPP3, MEIOC, CHST3, PLPP1, ENO1, COBL, EBI3, CXCL1, SLC30A7, ADGRG1, FTH1, ARHGAP31, WDR72, CPA6, LITAF, NECAB1, C16orf46, TLL1, IL32, IFT20, TNPO1, PRELID1, A4GALT, UBE2Z, SLC25A25, IL6, CD2AP, RSL1D1, ACSL3, SGPP2, LRRFIP2, MACC1, SORL1, TMEM132C, HELB, PSEN1, ZDHHC3, FZD6, ANKRD36, CNTN4, NDUFAF7, SLC22A23, CTNND2, RAB27A, CSRP3, MCU, PRSS12, METTL2B, FLOT2, SELENOI, TNC, OSBPL3, IPO5, VPS37A, RPH3AL, KCND2, MCAM, DAB1, HDIP1, NR4A3, ATF3, ADCY2, WWC1, MICAL3, AGBL1, ABTB3, RIGI, GPC6, MEOX1, SLCO3A1, LDLRAD3, AK4, NIPSNAP3A, PXDN, RPS10-NUDT3, CCDC50, UPF3B, FRK, ARAF, IGF1, DUSP10, GALNT9, DSE, CD58, PCDH11Y, FSTL1, DST, ALPK1, KCNQ5, FGF1, RGS6, KDM6B, ETV6, CDH18, PIEZO1, NTN1, RELT, CEP135, SBNO2, PRMT8, JAM2, PDE1C, ARHGAP22, NDST4, CASZ1, DACH2, SORCS1, CTSS, IFNAR1, IL1R1, ADSS2, PTGFR, DOCK10, SLC15A4, ERICH1, SHB, ASXL3, JAK3, ABCG1, TNFSF8, GRAMD2B, SPTBN5, ICOSLG, OPCML, GABRB3, INTS6L, BCL3, ITGA4, TRAFD1, TLN2, SSH1, PIK3R4, OTUD4, F3, RALA, DCDC2, PAPLN, LYAR, IQGAP1, SNN, ADORA2B, TES, MMP10, SV2C, BIRC2, RBM38, KCNIP1, GABRG3, NFKBIA, TEF, GRM8, VSIG1, RNF39, PPP1R15B, SELENOM, CLK4, PKD1L1, TOMM40, SRFBP1, DDC, CREB3, RBBP8, FSTL5, HEXIM2, EXT1, MTMR7, BTG3, CX3CL1, CEPT1, HIVEP1, RUNX1, TRIP10, SHISA9, SCN11A, DPYSL3, APOL3, NCF4, TTC29, ARHGAP44, CASTOR1, CNDP2, ADGRL3, MATCAP2, PLEKHG6, BRINP3, PREX2, KLF6, RAPGEF1, VEGFC, SYNJ2, LRP1B, NUP58, GABARAPL2, AHDC1, IKZF3, SELE, PRKCB, NEO1, ERO1A, PCDH15, MGAT4B, ZSWIM4, PTPN12, PLEKHA1, ITGAV, PPP2R2C, COTL1, GPR68, PRSS23, PRPF40A, RNF11, DBI, PLK2, GABRB1, ZC3H12A, HTR4, ATP8A2, CNTNAP2, HTRA2, ADAMTS4, ARPC2, ESRRG, PRKCD, CCDC102A, GSG1L, PDIA5, DEUP1, TFAP2A, FRMPD4, CHMP4B, ANXA2, CACNB2, TAF1C, PDE11A, TMEM266, ABCB11, KCNB2, ZFAND3, CARS1, BICC1, DENND2B, KCNJ2, WDR48, PTPN2, SOX6, GPS2, LGR6, VMP1, TRPM4, USP12, NALCN, DNAH6, CA10, TRIM47, C6orf58, VXN, CDK6, ANKLE2, TBL1X, DUSP8, C2CD4A, NOCT, APLF, NKD2, LIMS2, MYB, DCBLD2, DGKI, DNER, RBFOX1, CUX2, TREH, GBP1, IL18R1, DYNLT3, SHISA6, LMNB2, RNF24, KMT2E, SLC25A32, B4GALT1, EHD4, BCL6, SQSTM1, SIRAL2, VDR, NFKB1, LLGL1, EPHA3, PPP2R2B, CTNNA3, HEY1, TAB2, FBXO48, GRIK3, DEDD, ST6GAL1, CXCL8, NAV2, SRGAP1, UBE2E2, AFF3, PLCH1, ZFP36L2, BAZ1A, RASA3, METTL1, NAB2, PPTC7, NFATC1, TLE3, TMEM237, TMEM54, MYO5B, GAP43, CFAP157, FAM107A, CFAP45, CHSY3, PAPSS2, ROCK2, PEX10, ECE1, COPRS, RBMS1, B4GALT5, GGH, KLHL1, MRPL24, PSMG4, CACNA1B, TNFRSF9, ARHGAP25, TACC1, PTTG1IP, LOX, VCAM1, GOLPH3L, KLHL5, CCSER2, COL5A2, SLC38A2, ANO3, AP1S3, TAF4B, CRTAC1, WDR43, DUSP3, STK40, TENM1, WDFY1, EHD1, DAAM1, GBP4, CLIP2, MAP4K4, AGRN, PLLP, WASF2, SLFN5, PPID, FOXO3, ANO9, NFKBID, DCDC1, YWHAG, MARCKS, NFATC2, ARHGEF40, RPL39L, CRISPLD1, IFNAR2, TNFSF10, DDX21, RIT2, CNOT12, CACNA1A, IGSF11, MAP2K3, FKBP5, MYG1, SERPINE1, CNKSR3, TMEM178B, PUM3, PPP3CC, ASIC2, GTF2H4, TAPBP, IGSF3, ADTRP, REL, EGFLAM, DSEL, SH3TC1, SSH2, SOX7, TNFRSF10B, BLOC1S6, COBLL1, FIBP, KLF5, GABPB1, PKIG, ROR2, UNC45B, TENT5A, PARP14, ECPAS, HRH1, DGKG, EXTL2, HMGB3, WDR64, SERTAD2, LYRM1, SUSD5, GPANK1, ADAMTSL3, PEX5L, ZNF804B, PLCE1, AFF2, ABCA5, PEAK1, HPRT1, EVA1C, NFKBIZ, CDHR2, ITPRID1, SDCBP, MSL3, CSMD1, TTC27, ATP2C1, GRIN2A, NFKBIB, PVR, CNBD1, PATL1, SIK2, HIPK2, ADAR, PTGER4, DCUN1D3, CCDC69, MAP1B, CISD1, NCEH1, MASTL, OLA1, C2orf76, MYOF, TBC1D10A, EPB41L3, LHFPL6, LGALS1, SDK1, TRIM37, TDRP, PRKD3, GOLGA4, PANK1, ENPEP, IL4I1, PDCD5, HPSE2, EGFR, TGFB2, NRG1, TMEM231, UBE2D1, MAP3K1, SIN3A, ERBIN, AKAP13, ACE2, CCDC170, NEIL2, IPPK, P2RX4, CHN1, FECH, FAM135B, ARFRP1, HFM1, KCTD8, MAPK6, ACTN4, KLHL36, USP46, KMT2A, TBC1D12, RPS6KA2, SGCZ, NAV3, PID1, CYLD, STX4, BMAL2, PLCXD3, F2RL1, CADM2, CACNA1D, NAA50, PACSIN2, GCKR, CDC42EP5, DNAJB5, ATP1B1, PHLDB2, CDK8, ITGB3, ANKRD18A, MEAK7, SLC26A7, LRIG3, E2F5, LAMC2, PRRX1, PDE9A, SLC41A2, VPS37C, CSMD3, NBEAL1, USH2A, SLC35F1, SLC24A2, HLA-E, TNFAIP2, TNFAIP8, RYR2, CTNNA2, SREK1IP1, BST1, MTFP1, NCAM1, ZBTB5, ZEB2, NEDD4, SMIM13, CREB3L2, GPATCH2L, LIMK2, TSPAN17, CACNA1E, PRRC2C, PLD1, PHLPP1, C2CD4B, SYNDIG1, COX17, ETFA, CAV2, PHYH, FSTL3, ADAMTS18, CCDC60, ALCAM, SULT1C4, KIF26A, SLC4A7, KCTD17, SPAG17, SLC12A7, BCL7A, BASP1, JAK1, AJAP1, RXFP1, IL15RA, CADM3, FAM111A, OGT, RANBP9, JAKMIP2, TAFA4, CCBE1, GRIK2, MYT1L, ITSN2, CLIC5, GALNT6, LOXL2, IPMK, SNAPC4, QTRT1, CRIM1, PCSK6, SPOCD1, NAMPT, LRFN2, C5orf15, CDH5, COL4A2, ASMTL, YAF2, UXS1, COL25A1, LRFN5, CFAP61, PIK3C2G, GRINA, BZW2, KIAA1217, SLC9A8, RASSF5, TLE4, PDE5A, SH3PXD2A, CDH13, GPN3, TMEM35B, PLSCR4, PLCD4, SCYL2, HDGF, SLC12A8, ANKRD18B, PAK5, FIGNL1, UCK2, UEVLD, TNFSF18, CD83, TMEFF2, TP53, DPP10, ARID4B, CDC42EP2, B2M, LAMB3, ANK1, ADAMTSL1, SEMA3A, EFNA1, CYTH4, ATP2C2, NELL2, ANP32E, GBP3, APBB2, RAB3IP, CAST, SLFN11, STAT6, DDIAS, EXOSC7, PTPRN2, TRAF1, SMAD3, APOL6, ALAD, PRPF40B, ADGRB3, ETS2, TUBB6, POPDC2, NFE2L2, MMD, CDKN2A, CFAP91, PSTPIP2, ABCF1, ERAP2, FOXO1, PHLPP2, BRAF, ADAMTS16, STOML1, PTPRK, RAPH1, MALRD1, CFB, SDC4, TENM2, TBC1D1, SAT1, ETV7, GALNT14, SLC35F2, LRRC1, APOL2, OPTN, PEBP4, MSANTD3-TMEFF1, DAPK2, FST, CCDC183, FIRRM, AP5Z1, TFB1M, GRID2, C1QTNF1, CLIC4, PML, LRP12, CD44, SLC4A10, OSGIN2, HAO1, HAPLN3, DIPK1A, NEK10, JAK2, LURAP1L, CSF2RB, FERMT2, MBP, RCAN1, KCNH5, POU6F2, GUCY2F, TDRD7, PSME2, BAG2, NOL4, ADAM9, PDP1, CREB5, FAM220A, SAV1, ADAMTS12, LRIG1, SLC6A4, PDZD2, CKAP2L, PERP, H2BC18, USP54, TMEM217, TYK2, NDRG2, ADGRV1, CREB1, ZBTB21, VAT1L, GALNT18, DSCAM, MBNL2, SIK1, ACTR3, CDON, PITPNC1, HELLS, LYRM4, SPATA17, JADE2, FGF2, TBXAS1, DNAH5, DNAH12, CSMD2, BMX, S100A6, ACKR3, GPM6A, MYBL1, SLC35G1, ITPKB, HOOK2, POTEJ, PRDM16, TMEM120A, CTU2, TPST1
